Paper: PMC12053935 (part 2 of 2)
Source: Rummagene, which extracts columns of genes from supplementary tables. Genes are given as human symbols even where the study used another organism, and not in the table's order.

Column: pr4c00827_si_004.xlsx-Top_20_Upregulated_Pathways-Top_20_Upregulated_Protein_Pathways_in_M_ab-infected_MVs
Genes (31): ACAT2 ALDOA ALDOC APOBEC3C ARG1 ASL BCAT1 CARMIL1 CD44 DBI DDAH1 DERA ENO1 GOT1 GPI HPRT1 LDHA LDHB LTA4H MDH1 MIF NME1 PGAM1 PNP PNPLA8 PSAT1 PYGL SLC16A3 SLC2A1 SLC2A3 SMPDL3B

Column: pr4c00827_si_004.xlsx-Top_20_Upregulated_Pathways-Unnamed_3
Genes (14): ALDOC ASL BCAT1 ENO1 GOT1 GPI HPRT1 LTA4H MDH1 MIF PGAM1 PNP PNPLA8 PSAT1

Column: pr4c00827_si_004.xlsx-Top_20_Upregulated_Pathways-Unnamed_5
Genes (14): CHMP6 DPP3 PSMA1 PSMA2 PSMA3 PSMA6 PSMB1 PSMB4 PSMB6 PSMB7 PSMB8 PSMB9 SLC16A3 UBE2N

Column: pr4c00827_si_004.xlsx-Top_20_Upregulated_Pathways-Unnamed_7
Genes (18): ACAT2 APOBEC3C ARG1 ASL BCAT1 CARS1 DDAH1 DERA ENO1 GOT1 GSS HARS1 MDH1 PEPD PGAM1 PNP PSAT1 SLC16A3

Column: pr4c00827_si_004.xlsx-Top_20_Upregulated_Pathways-Unnamed_9
Genes (22): CALM1 CALM2 CD44 CHMP6 ENO1 FKBP1A GPRC5A LGALS3 PSMA3 PSMB8 PSMB9 RDX SERPINB5 SERPINB9 SFN SH3BP1 SOD1 STMN1 SUMO2 SUMO3 SUMO4 YWHAG

Column: pr4c00827_si_004.xlsx-Top_20_Upregulated_Pathways-Unnamed_11
Genes (12): CALM1 CALM2 CHMP6 DBI FKBP1A GPRC5A LGALS3 NIBAN1 SFN SOD1 YWHAB YWHAG

Column: pr4c00827_si_004.xlsx-Top_20_Upregulated_Pathways-Unnamed_13
Genes (11): ABCC4 AKAP12 DDAH1 PNPLA8 PSAT1 SLC16A3 SLC2A1 SLC2A14 SLC2A3 SLC7A5 SOD1

Column: pr4c00827_si_004.xlsx-Top_20_Upregulated_Pathways-Unnamed_15
Genes (16): ACTN4 CALM1 CALM2 CIT ENO1 FKBP1A GDI1 GPI GSS KIF20B LGALS3 LTA4H NDRG1 SFN SOD1 YWHAB

Column: pr4c00827_si_004.xlsx-Top_20_Upregulated_Pathways-Unnamed_17
Genes (14): ARG1 CYRIB DDT DPP4 ICAM1 LGALS3 MIF PSMA1 PSMB4 SERPINB9 SMPDL3B SOD1 STX4 YWHAZ

Column: pr4c00827_si_004.xlsx-Top_20_Upregulated_Pathways-Unnamed_19
Genes (13): CD44 CIT CYRIB ENO1 MIF PEBP1 SH3BP1 SLC2A1 SLC7A5 STMN1 UBE2N YWHAG YWHAZ

Column: pr4c00827_si_004.xlsx-Top_20_Upregulated_Pathways-Unnamed_21
Genes (9): ARG1 CYRIB GPI ICAM1 LGALS3 MIF SERPINB9 SLC7A5 STX4

Column: pr4c00827_si_004.xlsx-Top_20_Upregulated_Pathways-Unnamed_23
Genes (13): ACTN4 AKAP12 ARG1 CARMIL1 CD99 CLDN7 GPI HSPG2 ICAM1 KIF20B LGALS3 RDX STX4

Column: pr4c00827_si_004.xlsx-Top_20_Upregulated_Pathways-Unnamed_25
Genes (14): CARMIL1 CHMP6 CLDN7 CYRIB DPP4 GDI1 GDI2 LGALS3 RAB5A RDX SH3BP1 SOD1 SPTBN5 STMN1

Column: pr4c00827_si_004.xlsx-Top_20_Upregulated_Pathways-Unnamed_29
Genes (16): AKAP12 CD44 CD99 CYRIB DDT DPP4 ENO1 ICAM1 LGALS3 MIF PEBP1 PNP SLC7A5 SOD1 STX4 YWHAZ

Column: pr4c00827_si_004.xlsx-Top_20_Upregulated_Pathways-Unnamed_31
Genes (12): ACTN4 ALDOA CAP1 CARMIL1 CSRP2 FKBP1A MARCKS MARCKSL1 PLS3 SH3BP1 SPTBN5 STMN1

Column: pr4c00827_si_004.xlsx-Top_20_Upregulated_Pathways-Unnamed_35
Genes (10): ALDOC CASP14 COL4A1 ICAM1 LGALS3 LTA4H RDX SFN SH3BP1 SOD1

Column: pr4c00827_si_004.xlsx-Top_20_Upregulated_Pathways-Unnamed_37
Genes (14): ATG16L1 CD44 CD99 CHMP6 CLDN6 CLDN7 DCD DPP4 DSC1 DSG1 GNAS ICAM1 RAB5A STXBP3

Column: pr4c00827_si_004.xlsx-Top_20_Upregulated_Pathways-Unnamed_39
Genes (11): APOBEC3C ARG1 CALM1 ICAM1 LGALS3 MIF PPP1R14B SMPDL3B STX4 STXBP3 UBE2N

Column: pr4c00827_si_005.xlsx-Top_20_Downregulated_Pathways-Top_20_Downregulated_Protein_Pathways_in_M_ab-infected_MVs
Genes (203): ABCD1 ACAD9 ACADVL ACOT1 ACOT2 ACOT9 ACOX1 ACSF2 ACSF3 AGPAT2 AIFM1 AIFM2 AK6 AKT1 AKT2 ALDH2 ALG12 ALG13 ALG2 ALG5 ALG8 APOBEC3B ARFGEF1 ATP5F1A ATP5F1B ATP5F1C ATP5F1D ATP5MF ATP5MG ATP5MK ATP5PB ATP5PD ATP5PO B4GALT1 C1GALT1 CASK CAT CDIPT CDS1 CDS2 CEPT1 CLPX COA3 COG3 COG7 COQ9 COX20 COX4I1 COX5A COX5B COX6A1 COX6B1 COX6C COX7A2L COXFA4 DCAKD DHODH DHRS7B DHTKD1 DLAT DLD DLG1 DLST DNPH1 DPAGT1 DSE ECSIT ELOVL5 ERH ETFDH FAM20B FLAD1 FOXK1 FOXRED1 GALNT6 GALNT7 GBA1 GNPAT GOLGA2 GOLPH3 GPAT4 GPD2 GTPBP1 GUK1 HEXA HEXB HSPA8 IDH3G INPP4A INPP4B INPP5K INPPL1 IREB2 LCLAT1 LIPA LPCAT3 LYRM7 MAN1B1 MAN2A1 MBOAT2 MCCC2 ME2 ME3 MFN1 MFN2 MGAT1 MGAT2 MOCS3 MPDU1 MPI MT-ATP8 MT-CO1 MT-CO2 MT-CO3 MT-ND4 MT-ND5 MTMR1 MTMR6 NADK2 NDUFA10 NDUFA11 NDUFA12 NDUFA13 NDUFA5 NDUFA7 NDUFA8 NDUFA9 NDUFAF2 NDUFAF4 NDUFB1 NDUFB10 NDUFB11 NDUFB3 NDUFB4 NDUFB5 NDUFB6 NDUFB8 NDUFB9 NDUFS1 NDUFS2 NDUFS3 NDUFS4 NDUFS5 NDUFS6 NDUFS8 NDUFV1 NDUFV2 NIPSNAP2 NMNAT1 NNMT NOCT NPC1 NT5C3A NUDT15 NUDT19 OCRL OGA OGDH OGT OXCT1 PC PDHA1 PDHB PDHX PDIA5 PIGG PIGO PIK3C3 PIK3CD PIK3R4 PPT1 PTDSS1 RPIA SAMM50 SCO1 SDHA SDHB SDHC SERINC1 SLC25A1 SLC25A10 SLC25A13 SLC25A22 SLC25A4 SLC27A2 SLC30A5 STOML2 TBPL1 TFAM TMEM126A TP53 TRIP11 UAP1L1 UBE2J1 UCK2 UQCR10 UQCR11 UQCRC1 UQCRC2 UQCRFS1 UQCRH UQCRQ UXS1

Column: pr4c00827_si_005.xlsx-Top_20_Downregulated_Pathways-Unnamed_3
Genes (184): AAR2 AARSD1 AATF AFG2B BMS1 BOP1 BRIX1 BUD23 CARS2 CDK5RAP1 CDK7 COIL CRNKL1 DARS2 DCAF13 DDX18 DDX20 DDX21 DDX27 DDX28 DDX31 DDX49 DDX52 DDX54 DHX37 DICER1 DUS3L EARS2 EBNA1BP2 ELP3 EMG1 ERCC2 EXOSC1 EXOSC10 EXOSC4 EXOSC5 EXOSC7 EXOSC8 FASTKD2 FBL FTSJ3 GAR1 GNL2 GNL3L GRSF1 GTF3C1 GTF3C2 GTF3C4 GTPBP10 GTPBP3 GTPBP4 HARS2 HEATR1 HTATSF1 IMP3 INTS1 INTS10 INTS2 INTS3 INTS4 INTS5 KRR1 LSM4 LSM6 MAK16 MALSU1 MDN1 METTL16 MOCS3 MPHOSPH10 MRPL20 MRPS2 MRPS7 NAT10 NFATC2 NGDN NIFK NIP7 NOB1 NOC2L NOC4L NOL10 NOL11 NOL6 NOL7 NOL9 NOLC1 NOP10 NOP14 NOP16 NOP2 NOP56 NOP58 NOP9 NPM1 NSA2 NUP155 PAK1IP1 PARS2 PDCD11 PELP1 PES1 PNO1 PNPT1 POLR1D POLR1E POLR1G POLR3B POLR3E PPAN PRKDC PRORP PTCD1 PUS1 PWP2 QRSL1 QTRT2 RARS2 RCL1 RIOX2 RPF2 RPL7L1 RPP40 RPS27 RRP12 RRP9 RSL1D1 RSL24D1 SARS2 SDAD1 SF3B4 SF3B5 SMAD3 SNRPC SNU13 SPOUT1 SRSF1 SRSF6 SUPV3L1 TAF9 TARS2 TBL3 TDRD7 THUMPD3 TMA16 TP53 TPRKB TRMT1 TRMT10A TRMT10C TRMT11 TRMT1L TRMT2A TRMT61A TRMT61B TRMU TSEN15 TSEN34 TSLIG2 TSLIG3A TSNAX TUT7 URB1 URB2 USP39 UTP15 UTP18 UTP3 UTP4 UTP6 WDR12 WDR3 WDR36 WDR43 WDR46 WDR55 WDR6 WDR74 WDR75 WDR82 YARS2 YRDC ZC3H7A ZCCHC8

Column: pr4c00827_si_005.xlsx-Top_20_Downregulated_Pathways-Unnamed_5
Genes (110): AARSD1 ACSF3 AGK ASCC2 ASS1 ATP6AP2 CARS2 CDK5RAP1 CPD DAP3 DARS2 DLAT DLD EARS2 EEFSEC ELOVL5 FASTKD2 FAU GBA1 GFM2 GTPBP1 GUF1 HARS2 LANCL1 LARP4 MIPEP MRPL1 MRPL11 MRPL13 MRPL14 MRPL15 MRPL18 MRPL19 MRPL20 MRPL23 MRPL24 MRPL30 MRPL32 MRPL37 MRPL38 MRPL41 MRPL42 MRPL44 MRPL46 MRPL48 MRPL50 MRPL53 MRPL54 MRPL58 MRPS10 MRPS11 MRPS12 MRPS14 MRPS15 MRPS16 MRPS18A MRPS18B MRPS2 MRPS21 MRPS22 MRPS23 MRPS24 MRPS25 MRPS27 MRPS28 MRPS30 MRPS31 MRPS34 MRPS35 MRPS7 MRPS9 MRRF MTG1 MTIF2 MTPAP NDUFA7 NEMF PARS2 PDF PDHA1 PDHB PDHX PNPT1 PPT1 PRORP PTCD1 PTCD3 PUS1 QRSL1 RARS2 RCHY1 RMND1 RPS27 RSL24D1 SARS2 SEC11C SKIC2 SLC25A1 SLC27A2 SLC30A5 SMPD2 SMPD4 SRBD1 SUPV3L1 TARS2 TFAM TRMT10C TRMT61B YARS2 ZNF598

Column: pr4c00827_si_005.xlsx-Top_20_Downregulated_Pathways-Unnamed_7
Genes (106): ACAA2 ACAD9 AFG3L2 AGK AIFM1 AIFM2 AKT1 APOO APOOL ARMC1 ARMCX3 ATAD3A ATAD3B ATP5F1D ATPAF1 ATPAF2 CAV2 CHCHD3 CHCHD6 CLU COA3 COX20 COX7A2L DNAJA3 DNAJC11 ECSIT FBXO7 FOXRED1 GDAP1 HIGD2A HSPA9 HSPD1 IMMT LETM1 LIPA LYRM7 MAN2A1 MFF MFN1 MFN2 MGME1 MSTO1 MT-ND4 MT-ND5 MTCH2 MTFP1 MTX1 MTX2 MYO19 NDUFA10 NDUFA11 NDUFA12 NDUFA13 NDUFA5 NDUFA8 NDUFA9 NDUFAF2 NDUFAF4 NDUFB1 NDUFB10 NDUFB11 NDUFB3 NDUFB4 NDUFB5 NDUFB6 NDUFB8 NDUFB9 NDUFS1 NDUFS2 NDUFS3 NDUFS4 NDUFS5 NDUFS8 NIPSNAP2 OGT PHB1 PHB2 PNPT1 PRDX3 RAB38 RB1CC1 RHOT1 RHOT2 ROMO1 SAMM50 SCO1 SLC25A4 SLC25A6 SLC35F6 SLIRP STOML2 SUPV3L1 TFAM TIMM50 TMEM11 TMEM126A TMEM70 TOMM22 TOMM40 TOMM5 TOMM70 TOP3A TP53 UQCRFS1 VDAC2 YME1L1

Column: pr4c00827_si_005.xlsx-Top_20_Downregulated_Pathways-Unnamed_9
Genes (124): AAR2 ACIN1 ALYREF APP AQR CNOT10 CNOT7 COIL CPSF2 CRNKL1 CSTF3 CWC27 CWF19L1 DBR1 DCP1A DCPS DDX20 DDX41 DHX16 DHX8 DNAJC17 DUS3L ECD EDC3 EDC4 EXOSC10 EXOSC4 EXOSC5 EXOSC7 EXOSC8 FAM50A FIP1L1 GPKOW GRSF1 HNRNPC HSPA8 HTATSF1 LEO1 LSM1 LSM4 LSM6 MBNL1 MED1 METTL16 MFAP1 MLH1 MPHOSPH10 MTPAP NOCT PAPOLA PATL1 PCIF1 PDE12 PNPT1 PPIE PPIL3 PPP1R8 PPP4R2 PRP4K PRPF38A PRPF38B PRPF4 PRPF40A PUS1 RBFOX1 RBFOX2 RBM10 RBM14 RBM17 RBM19 RBM22 RBM25 RBM42 RNPS1 SAMD4B SAP18 SCAF1 SF3B4 SF3B5 SKIC2 SMG8 SNRPC SNU13 SNW1 SON SREK1 SREK1IP1 SRRM2 SRSF1 SRSF6 SRSF7 STAT3 SUGP2 SUPT6H SUPV3L1 SYMPK TAF15 TAF9 TFIP11 THOC1 THOC2 THOC5 THOC6 THOC7 THRAP3 TP53 TRMT10C TRMT2A TRMT61A TRMT61B TSEN15 TSEN34 TSLIG2 TSLIG3A TTF2 TUT7 USP39 VIRMA WDR33 WTAP ZC3H13 ZCCHC8 ZNF326 ZNF638

Column: pr4c00827_si_005.xlsx-Top_20_Downregulated_Pathways-Unnamed_11
Genes (147): ACTR5 ASH2L ATRX AURKA BANF1 BAZ1A BAZ1B BRCC3 BRD4 BTAF1 BUD23 CARM1 CBX1 CDK9 CENPH CHAF1A CHAF1B CHD1 CHD2 CHD4 CHRAC1 CHTOP CTCF CTR9 DCAF13 DDX21 DEK DLGAP5 DPF2 EED EP300 ERCC6L EZH2 FAM50A FBL GATAD2A GATAD2B GLYR1 GTF2A1 GTF2B GTF3C4 H1-0 H1-1 H1-10 H1-2 H1-4 H1-5 H2AC1 H2AC11 H2AC12 H2AC18 H2AC20 H2AC25 H2AC4 H2AC6 H2AC7 H2AJ H2AX H2AZ1 H2AZ2 H2BC1 H2BC13 H2BC14 H2BC15 H2BC9 H3C1 H3C15 H4C1 HELLS HMGA1 HMGN1 HNRNPC HPF1 HTATSF1 KDM3B KMT2A KNTC1 LMNA LMNB2 LRWD1 MACROH2A1 MACROH2A2 MAP3K7 MBD3 MDC1 MED1 MED11 MED14 MED20 MED22 MED23 MED24 MED4 MED8 MIS18A MORF4L1 MRGBP MTA1 MYD88 NFAT5 NOC2L NPM1 NSMCE4A OGT PCID2 PHB1 PKN1 POGZ POLR1E PPHLN1 PRKDC RAD21 RB1 RBM14 RBM15 RCOR1 RIF1 RING1 RIOX1 RIOX2 RNF20 RNF40 RSF1 SELENOF SETD3 SIN3A SIRT1 SMARCA2 SMARCAD1 SMARCB1 SMARCC1 SMARCD2 SUPT6H TAF9 TONSL TOP1 TP53 TP53BP1 TRIP12 TRRAP TTF2 UBR2 UBR5 UBTF UHRF1 UTP3 YY1

Column: pr4c00827_si_005.xlsx-Top_20_Downregulated_Pathways-Unnamed_13
Genes (139): AGK AIFM1 AKT1 AP1G2 AP2A2 AP3S1 APPL2 ARFRP1 ATP6AP1 ATRX AUP1 AURKA CEP350 CHAMP1 CHMP7 CLU COG3 COG7 CSNK1D CTCF CTDSPL2 DCP1A DISC1 DLG1 DNAH11 DNAJB6 EMC8 EZH2 FBXO7 GAK GBF1 GCC2 GDAP1 GOLGB1 GOLPH3 GRPEL1 GRPEL2 H1-5 H2AC4 H4C1 HSPA8 HSPA9 HSPD1 HTATSF1 IPO8 KNTC1 KPNA2 LAMTOR5 LEMD2 LMNA LMNB2 LRWD1 MACROH2A1 MACROH2A2 MAPRE2 MARCHF5 MAVS MDC1 MED1 MFF MFN2 MIA3 MIPEP MON1B MTCH2 MTX1 MTX2 NDUFA13 NF1 NOTCH1 NPM1 NUP133 NUP155 NUP214 NUP35 NUP98 OS9 PEX3 PHB2 PIK3C3 PIK3R4 PITRM1 PLK1 PML PMPCA PPHLN1 RAB22A RAB38 RAD21 RANBP6 RB1 RIPOR1 ROMO1 RPF2 SACK1D SACK1H SAMM50 SCARB2 SEC23IP SEC61G SEC62 SELENOS SIL1 SNF8 SNX27 SNX8 SP100 SRPRA STAT3 STX8 SUN2 SYVN1 TIMM17A TIMM23 TIMM23B TIMM50 TMED1 TMED5 TNPO2 TOMM22 TOMM40 TOMM5 TOMM70 TONSL TOR1B TP53 TPR TTK UBAC2 UNC93B1 VPS26C VPS28 VPS33B VPS36 VPS37B WAPL XPO6 XPOT XRCC4

Column: pr4c00827_si_005.xlsx-Top_20_Downregulated_Pathways-Unnamed_15
Genes (43): AFG2B BOP1 BRIX1 DDX18 DDX28 EBNA1BP2 EXOSC10 EXOSC4 EXOSC7 EXOSC8 FASTKD2 FTSJ3 GTPBP4 MAK16 MALSU1 MDN1 MRPL20 NIFK NIP7 NOC2L NOL9 NOP14 NOP16 NOP2 NOP9 NPM1 NSA2 PAK1IP1 PES1 PPAN PRKDC RCL1 RPF2 RPL7L1 RPP40 RSL1D1 RSL24D1 SDAD1 SNU13 TMA16 URB1 WDR12 WDR74

Column: pr4c00827_si_005.xlsx-Top_20_Downregulated_Pathways-Unnamed_17
Genes (129): AATF ACTR5 APOBEC3B ASCC1 ASCC2 ASH2L ATRX BANF1 BAZ1A BAZ1B BCLAF1 BRAT1 BRCC3 BRD4 CARM1 CBX1 CCNK CDK7 CDK9 CDKN2AIP CETN2 CHAF1A CHAF1B CHCHD6 CHD2 CHD4 CHRAC1 CHTF18 COMMD1 CSNK1E CTCF DCPH1 DICER1 DNAJA3 EIF2AK4 EP300 ERCC2 EXD2 EXOSC10 EXOSC4 EXOSC5 EZH2 FAM111A FANCI GAR1 GATAD2A GINS3 GTF2H2 GTF2H2C H2AC25 H2AX HELLS HMCES HMGA1 HPF1 HSPD1 HTATSF1 HUS1 INTS3 IRF3 KIF22 KMT2A KPNA2 LIG3 LRWD1 MACROH2A1 MCMBP MDC1 MGME1 MLH1 MMS19 MORF4L1 MTA1 NAE1 NFAT5 NFATC2 NOC3L NOP10 NPM1 NSMCE4A NUDT15 ORC3 PHB1 PLD3 PLK1 PML PNKP POGZ POLA1 POLD1 POLD3 PRIM2 PRKDC RAD21 RCHY1 RIF1 RNASEH2A RPTOR SIN3A SIRT1 SMARCAD1 SMARCB1 SNW1 SP100 SUPV3L1 TAF9 TFIP11 TIMELESS TONSL TOP1 TOP2A TOP2B TOP3A TP53 TP53BP1 TRIP12 TRRAP TTF2 UBE2E2 UBE2T UBQLN4 UBR2 UBR5 UHRF1 USP47 WDR33 XRCC1 XRCC4 YY1

Column: pr4c00827_si_005.xlsx-Top_20_Downregulated_Pathways-Unnamed_19
Genes (77): AARSD1 APOBEC3B ATRX BUD23 CARS2 CDK5RAP1 CTCF DARS2 DCPH1 DICER1 DPH5 DUS3L EARS2 ELP3 EMG1 EXOSC10 EXOSC7 EXOSC8 EZH2 FBL FTSJ3 GAR1 GATAD2A GRSF1 GTF3C1 GTF3C2 GTF3C4 GTPBP3 HARS2 HELLS KMT2A LCMT1 LSM6 METTL16 MOCS3 NAT10 NNMT NOP10 NOP2 PARS2 PCIF1 PNPT1 POLR3E PRMT3 PRORP PTCD1 PUS1 QRSL1 QTRT2 RARS2 RBM15 RPP40 SARS2 SETD3 SPOUT1 TARS2 THUMPD3 TPRKB TRMT1 TRMT10A TRMT10C TRMT11 TRMT1L TRMT2A TRMT61A TRMT61B TRMU TSEN15 TSEN34 TSLIG2 TSLIG3A VIRMA WDR6 WTAP YARS2 YRDC ZC3H13

Column: pr4c00827_si_005.xlsx-Top_20_Downregulated_Pathways-Unnamed_21
Genes (72): ABCB10 ABCB7 ACAA2 AFG3L2 AGK AIFM1 AKT1 CLU CPT1A CPT2 ERBIN FBXO7 GCC2 GDAP1 GRPEL1 GRPEL2 HSPA8 HSPD1 LETM1 MARCHF5 MAVS MCU MCUB MCUR1 MFF MFN2 MIPEP MON1B MRPL18 MTCH2 MTX1 MTX2 NDUFA13 OS9 PIK3C3 PIK3R4 PITRM1 PMPCA PNPT1 RHOT1 RHOT2 ROMO1 SAMM50 SCARB2 SEC61G SEC62 SFXN1 SIL1 SLC25A1 SLC25A13 SLC25A22 SLC25A24 SLC25A3 SLC25A32 SLC25A4 SLC25A6 SLC35F6 SRPRA SYNJ2BP TIMM17A TIMM23 TIMM23B TIMM50 TMEM14C TOMM22 TOMM40 TOMM5 TOMM70 TP53 VDAC2 VPS37B ZDHHC20

Column: pr4c00827_si_005.xlsx-Top_20_Downregulated_Pathways-Unnamed_23
Genes (165): AAAS AATF ACIN1 ACTR5 AHCTF1 AIFM1 ANAPC1 ANAPC5 ANKLE2 APP ASCC1 ASCC2 ATRX AURKA BANF1 BIRC5 BRCC3 CCNB1 CCNK CDC27 CDCA8 CDK11A CDK11B CDK7 CENPH CEP350 CETN2 CHAMP1 CHMP7 CHTF18 CIAO2A CKAP2 CSNK1D CTCF DCAF13 DIAPH3 DISC1 DLG1 DLGAP5 DNAH2 DOCK7 ECT2 ERCC2 ERCC6L EXOC1 EXOC2 EXOC3 EZH2 GAR1 GCC2 GDAP1 GINS3 GOLGA2 GTF2B H1-0 H1-1 H1-10 H1-2 H1-4 H1-5 H2BC1 H3C1 H4C1 HAUS4 HAUS5 HELLS HMGA1 HSPA2 HTT HUS1 INTS3 IQGAP3 KIF20A KIF22 KIF4A KIFC1 KNTC1 LCMT1 LIG3 LIPA LMNA MAD1L1 MAD2L1 MAEA MAPRE2 MCMBP MDC1 MFF MIS18A MLH1 MMS19 MTFP1 NAE1 NCAPD3 NDC1 NEDD1 NOLC1 NOP10 NOTCH1 NPM1 NUDT15 NUF2 NUMBL NUP133 NUP155 NUP98 NUSAP1 PCID2 PHB2 PIK3C3 PLK1 PML POGZ POLA1 PRKDC PRPF40A RAD21 RANBP9 RB1 RBM14 RIF1 RMDN1 SACK1D SASS6 SMARCAD1 SON SP100 SPART SPC25 SPECC1L SPOUT1 STAG2 STAMBP STARD9 STAT5B SUN2 SUPV3L1 TACC1 TACC3 TBCD TFIP11 THOC2 TIAL1 TIMELESS TOP1 TOP2A TOP2B TOP3A TP53 TPR TPX2 TTK TUBGCP3 UBA3 UBR2 UHRF1 USP39 USP8 WAPL WASHC5 WASL WDR62 XRCC1 YY1 ZWINT

Column: pr4c00827_si_005.xlsx-Top_20_Downregulated_Pathways-Unnamed_25
Genes (75): AAAS AAR2 AUP1 AURKA BIRC5 BOP1 BRIX1 CDCA8 CDS1 CDS2 CENPH CETN2 CNOT7 COIL CRNKL1 CSNK1D DCAF13 DDX20 DDX28 DHX37 DHX8 DIAPH3 DICER1 DLGAP5 DNAJC17 EDC3 FASTKD2 GOLGA2 GTF2B HAUS4 HAUS5 HTATSF1 KIF4A KIFC1 KNTC1 LSM4 MAPRE2 MDN1 MLH1 MOSPD2 MRPL20 MRPS2 MRPS7 MYL9 NIP7 NOCT NOP2 NPM1 OGFOD1 PATL1 POGZ PPAN PRKDC PWP2 RBM14 RPF2 RPS27 SASS6 SF3B4 SF3B5 SNRPC SNU13 SQLE SRSF1 SRSF6 STAG2 STARD9 TAF9 TFIP11 TPX2 TUBGCP3 UHRF1 USP39 WASHC5 WDR62

Column: pr4c00827_si_005.xlsx-Top_20_Downregulated_Pathways-Unnamed_27
Genes (89): ARRB2 ASH2L ATRX BCLAF1 BRD4 CBFB CCNK CDK7 CDK9 CEBPB CTR9 DDX21 DEK DIDO1 DRAP1 EP300 ERCC2 EZH2 GLYR1 GTF2A1 GTF2B GTF2F1 GTF2H2 GTF2H2C GTF3C1 GTF3C2 GTF3C4 HMGN1 INTS1 INTS10 INTS2 INTS3 INTS4 INTS5 KMT2A LEO1 MACROH2A1 MDC1 MED1 MED11 MED14 MED20 MED22 MED23 MED24 MED4 MED8 NELFA NELFCD NELFE NFAT5 NFATC2 NIFK NOC2L NOCT NOTCH1 PAAF1 PCID2 POLA1 POLR1D POLR1E POLR1G POLR3B POLR3E PRIM2 RB1 RBM14 RNPS1 RPAP1 RSF1 SCAF1 SMARCB1 STAT3 STAT5B SUPT6H TAF9 TBPL1 TFAM THOC1 THOC5 TP53 TRIP11 TTF2 UBTF WDR43 WDR82 WWP2 ZNF326 ZNF451

Column: pr4c00827_si_005.xlsx-Top_20_Downregulated_Pathways-Unnamed_29
Genes (71): AAAS ABCD1 AHCTF1 AKT1 ALYREF APPL2 CETN2 CHTOP CTDSPL2 DNAJB6 FBL FBXO22 HSPA9 HTATIP2 IPO8 KPNA2 LMNA LMNB2 LRPPRC MDN1 MED1 MRPL18 NDC1 NEMF NF1 NOL6 NOP58 NOP9 NOTCH1 NPM1 NUP133 NUP155 NUP160 NUP210 NUP214 NUP35 NUP98 PCID2 PHB2 PLK1 PML PNPT1 POLDIP3 RANBP6 RBFOX1 RPF2 SDAD1 SLC25A24 SLC25A32 SLC25A4 SLC25A6 SLC35B1 SP100 SRSF1 SRSF7 STAT3 SUN2 SUPT6H THOC1 THOC2 THOC5 THOC6 THOC7 TNPO2 TOR1B TP53 TPR XPO6 XPOT YY1 ZC3H11A

Column: pr4c00827_si_005.xlsx-Top_20_Downregulated_Pathways-Unnamed_31
Genes (110): AATF ACTR5 ADAM17 AHCTF1 AKT1 ANAPC1 ANAPC5 APP APPL2 ATRX AURKA BAZ1B BIRC5 BRCC3 BRD4 CAV2 CCNB1 CDC27 CDCA8 CDK11A CDK11B CDK5RAP1 CDK7 CETN2 CHMP7 CRLF3 CTCF DLG1 DLGAP5 DPF2 ECD ECT2 EIF2AK4 ERCC2 EXOSC10 EZH2 FBXO7 GBF1 GNL3L GTF2H2 H2AX HNRNPC HSPA2 HUS1 INTS3 KIF20A KNTC1 LCMT1 MACROH2A1 MAD1L1 MAD2L1 MAEA MDC1 MED1 MYO19 NAE1 NAT10 NCAPD3 NPM1 NR2F2 NSMCE4A NUBP1 NUF2 NUSAP1 PCID2 PHB2 PHIP PIK3C3 PIK3R4 PIN1 PLK1 PML PNKP PPHLN1 PRKDC PRPF40A RAD21 RB1 RBM14 RPTOR SACK1D SASS6 SIN3A SIPA1 SIRT1 SMARCA2 SMARCB1 SMARCC1 SMARCD2 SPC25 STAT5B SVIL TACC3 TIMELESS TOP2A TP53 TP53BP1 TPR TPX2 TTI1 TTI2 TTK UBE2E2 USP47 WAPL WDR62 XRCC1 YLPM1 YY1 ZWINT

Column: pr4c00827_si_005.xlsx-Top_20_Downregulated_Pathways-Unnamed_33
Genes (47): ASH2L ATRX CTCF CTR9 DCAF13 EP300 EZH2 GLYR1 H1-0 H2AC1 H2AC11 H2AC12 H2AC18 H2AC20 H2AC25 H2AC4 H2AC6 H2AC7 H2AJ H2AX H2AZ1 H2AZ2 H3C1 HELLS KMT2A LMNA LMNB2 MACROH2A1 MACROH2A2 MBD3 MTA1 NOC2L PCID2 PHB1 PPHLN1 RB1 RBM14 RBM15 RIF1 SIN3A SIRT1 SMARCB1 TP53 TRIP12 UBR2 UBR5 UHRF1

Column: pr4c00827_si_005.xlsx-Top_20_Downregulated_Pathways-Unnamed_35
Genes (85): ABCD1 ACAA2 AFG3L2 AGK AGRN AKT1 AKT2 ANKLE2 AP3S1 APOE APOO APOOL ATP11A BAIAP2L1 BANF1 CAV2 CHCHD3 CHCHD6 CHMP7 CLU CSNK1D DIAPH3 DLG1 DNAJA3 DNAJC11 EMC8 EXOC1 EXOC2 EXOC3 GBF1 GNPAT GOLPH3 GSN GULP1 HSPA8 HSPA9 IMMT KIF20A LEMD2 LETM1 LMNA LMNB2 LPCAT3 MFN2 MIA3 MTCH2 MTX1 MTX2 NDUFA13 NPC1 NPC2 NUP155 OCRL OSBPL2 PACSIN3 PEF1 PLK1 PPT1 RAB34 RABIF RHOT1 RHOT2 ROMO1 SAMM50 SEC22A SLC25A4 SLC25A6 SLC35F6 SNF8 STX8 TIMM50 TMEM11 TOMM22 TOMM40 TOMM5 TOMM70 TOR1B TP53 TRAPPC1 VDAC2 VPS28 VPS33B VPS36 VPS37B WASL

Column: pr4c00827_si_005.xlsx-Top_20_Downregulated_Pathways-Unnamed_37
Genes (139): ABCD1 ACAA1 ADAM8 AIFM1 AKT1 AKT2 APOBEC3B APOC3 APOE APP AURKA CDK11A CDK11B CDK9 CISD1 CLU CNOT10 CNOT7 CPT1A CSNK1D CSNK1E DAGLB DCP1A DCPS DDX49 DHTKD1 DICER1 DISC1 DNPH1 EDC3 EDC4 EP300 EXOC1 EXOSC1 EXOSC10 EXOSC4 EXOSC5 EXOSC7 EXOSC8 FASTKD2 FBXO22 FBXO7 FOXK1 GBA1 GOLGA2 GRSF1 GTPBP1 HAX1 HNRNPC HSD17B11 HTT IREB2 LARP4B LDLR LIPA LRPPRC LSM1 LSM4 LSM6 MAOA MAP3K7 MAPK9 MET METTL16 MGAT1 MLH1 MTPAP MYD88 NDUFA13 NEDD4L NMNAT1 NOCT NPC1 NPM1 NUB1 NUDT15 NUDT19 NUP98 OGDH OGT PACSIN3 PATL1 PCID2 PDE12 PIK3C3 PIK3R4 PLK1 PNPT1 PPP1R8 PSAP PTK2 PTK2B RB1CC1 RBFOX1 RBFOX2 RBM10 RBM15 RBM25 RBM3 RBM42 RCHY1 RNASEH2A RNASET2 RNPS1 RPTOR SAMD4B SAP18 SCARB2 SF3B4 SIRT1 SKIC2 SLC25A4 SLIRP SLTM SMG8 SNF8 SNW1 SNX4 SON SRSF6 SRSF7 STAT3 SUPT6H SUPV3L1 TAF15 TBK1 THRAP3 TP53 TRIM32 TUT7 UBQLN4 VDAC1 VPS28 WDR6 WDR82 WFS1 WTAP ZC3H14 ZCCHC8

Column: pr4c00827_si_005.xlsx-Top_20_Downregulated_Pathways-Unnamed_39
Genes (69): ABCB10 ADAM17 AFG3L2 ALG12 ATP6AP2 CASP7 CIAO2A CISD1 CLPX CLU CPD CRTAP CWC27 DNAJA3 DNAJA4 DNAJB12 DNAJB14 DNAJB6 DOHH EP300 FADD FAM111A GAK GLG1 GRPEL1 GRPEL2 H2BC1 HSPA2 HSPA6 HSPA8 HSPA9 HSPD1 HSPE1 LMAN2L LYRM7 MFN2 MIPEP MMP14 MMS19 MPDU1 NFU1 NFYC NUDCD2 OGT OS9 PDIA5 PITRM1 PLAT PMPCA PPIC PPIE PPIL3 PRCP QRICH1 RCE1 SDF2 SEC11C SELENOF SELENOS SIL1 SLC30A5 STOML2 TBCD TOR1B TTC4 WFS1 XPNPEP3 YME1L1 ZNG1E
